Paper: PMC12649092
Source: Rummagene, which extracts columns of genes from supplementary tables. Genes are given as human symbols even where the study used another organism, and not in the table's order.

Column: 13256_2025_Article_5675.nxml-Table_2-Gene
Genes (5): ASH1L FMR1 HIBCH PDE4D RTTN
